Paper: PMC7709826
Source: Rummagene, which extracts columns of genes from supplementary tables. Genes are given as human symbols even where the study used another organism, and not in the table's order.

Column: or-45-01-0058.nxml--Unnamed_2
Caption: herein also summarized other miRNAs that may be of prognostic value in oral cancer (**Table II**)  Targets and functional roles of miRNAs in oral cancerTargetsPER1ACOX1/HIP1HBp17ARID2GLUT1TMEM182CDH1RGMARIG-ITNF-αRORαBIN1AXLPDCD7Bmi-1BIRC3FAPDENND2DTGFBR1
Genes (16): FAP, BIRC3, RGMA, TMEM182, CDH1, DENND2D, SLC2A1, ACOX1, ARID2, RIGI, PER1, HIP1, BIN1, PDCD7, TGFBR1, AXL
